Paper: PMC10229630
Gene lists read by software from the paper's tables and supplementary files (Rummagene). Names were converted to human gene symbols, whatever the organism studied; row order is not kept.

Column: 41522_2023_Article_390.nxml--Gene
Caption: liver tissues using Trizol reagent (Takara, Japan) following the instructions of the manufacturer. RNA (**1**)  Primers used for real-time qPCRβ-actinACCFASLPLACSL1FADS1CYP2C45APOAIPPARαCPT-1LEPRJAK2STAT3HSL
Genes (8): ACSL1, LIPE, FADS1, JAK2, FAS, STAT3, LEPR, LPL
